Paper: PMC11976711
Gene lists read by software from the paper's tables and supplementary files (Rummagene). Names were converted to human gene symbols, whatever the organism studied; row order is not kept.

Column: cbm-22-197.nxml-Table_2-Target
Genes (14): ATM, ATR, FEN1, MRE11, OGG1, PARG, PRKDC, RAD51, RAD52, REV1, USP1, USP7, WEE1, WRN
